Paper: PMC12824863
Source: Rummagene, which extracts columns of genes from supplementary tables. Genes are given as human symbols even where the study used another organism, and not in the table's order.

Column: MC-21-10-1141.nxml-Table_1-Target
Genes (7): AURKA, AURKB, FLT4, KDR, LCK, RET, TEK
